Paper: PMC2586367
Gene lists read by software from the paper's tables and supplementary files (Rummagene). Names were converted to human gene symbols, whatever the organism studied; row order is not kept.

Column: pbio.0060292.st009.xls-Sheet1-Unnamed_31
Caption: required for increasing lipid storage (understorage on knockdown, B-score ≤ −1.7, Tables S2 and **S9**)  Drosophila Primary Screen Hits(1 MB XLS)  Click here for additional data file
Genes (249): SEC61B PRKX AFDN SOX1 TMEM14C COX17 POU4F2 PDPK1 EIF3M KPNB1 ALX4 RPL38 DMAP1 RPL31 RIMBP2 MRPL15 KCNN3 CEP104 TXNL1 RPS23 KLHL2 SART1 MYH6 TMEM259 LAPTM4A INTS5 TSC1 CNOT1 TH MRPL39 EIF4G1 GFPT1 ACSS2 CSNK1A1 KIDINS220 DNM1 SRSF6 TMEM132D POLRMT CNOT3 HK2 MED19 LMX1A RPL6 RANBP2 UBE2E2 MMD UQCRQ RNASEH1 API5 ARF1 OXSM CPSF6 SLC38A11 CDK13 ZFP36L1 RPL24 CHCHD6 TOPBP1 ISCA2 CTDSP1 RPL4 SDCCAG8 DAZAP1 EFHC2 YJU2B WWP1 RPL23 NAPA CSK COPZ1 ALDH1L1 SREK1 ACIN1 NACA RPL18A PROX1 TAF1 PABPN1 MSX1 ABHD18 ERC1 KYAT1 SNRPD1 RPP30 ATP5F1A COPB1 RBX1 CKB TLK1 DNAJC4 MKX NDUFS1 RPL9 RPLP1 RUNX2 EDC4 COPG1 RPS11 RPS5 SLC25A1 RPL22 PIGM SF3B5 USP34 KCNT2 PPP4R3A CCDC91 SOD1 TAOK1 INTS3 RPL3 AIFM1 ZBTB3 EIF3C RPL10 MED25 MED6 IMMP1L SUPT6H EIF4A2 ETS1 COPS2 PRELID3B COX7A1 CELF1 RPL30 RBFOX1 RPL13 NOSIP ATP5PD SMARCA2 KCNA2 RHOC MTA1 HLF RPS3A DGAT1 MRPL1 COPA KIAA1217 ISCU BRD1 RPL36AL CDV3 AMOTL2 CHRAC1 GCN1 SPOCK3 HACL1 PLIN2 HAGH RPL19 HDDC2 OGDH QKI CDC7 PRKAR1A PTDSS1 GFI1 NUP153 NCOR1 PLCB1 INTS6 TMED3 SMARCE1 IRX4 PCNX1 EIF3E MRPL2 BLTP1 ARFRP1 RCHY1 DROSHA LETM1 PPP2R5D POLR2A MRPS9 CTNNA2 DCP2 SNW1 MRPS30 UQCRC2 THOC2 SNRPB U2AF2 RAPGEF1 ZNF326 KCNK6 RPL28 TINAGL1 FOXN3 ARCN1 RPL26 RPLP0 RPL10A COX5A DISP1 ATP6V1C1 G3BP1 ISCA1 ATP5MG OXA1L NETO2 EIF5A CNIH1 PSD2 RCN2 MED11 MRPL58 TAF3 PAF1 ADCY8 SUV39H2 MRPL51 GADD45GIP1 RPL27A RPS27A PDE9A CFL2 MFAP1 RPL18 NDUFV1 RPS19 ACSBG2 MIA3 SREK1IP1 TBC1D4 XPNPEP3 HOXA5 COPB2 FUS UPP2 TRIP13 LUC7L2 ADGRL3 LHFPL2 BRMS1 SF3B4 RPL8 MRPL54 SNU13 DDX49 MPC1 CHMP2A SPTBN5 PPCDC RPS20 ATP1A3
